Paper: PMC8964148
Gene lists read by software from the paper's tables and supplementary files (Rummagene). Names were converted to human gene symbols, whatever the organism studied; row order is not kept.

Column: DataSheet_1.docx-1-Gene
Caption: were collected after patients signed written informed consent. The complete details are shown in **Supplementary Table S1**  Click here for additional data file
Genes (7): SERHL2 IFIT3 TBC1D9 CMPK2 LAP3 PYCR1 CD38
